Paper: PMC12596411
Gene lists read by software from the paper's tables and supplementary files (Rummagene). Names were converted to human gene symbols, whatever the organism studied; row order is not kept.

Column: 10753_2025_Article_2267.nxml--Unnamed_0
Genes (5): IL17A, GAPDH, IL6, CCL2, CXCL9
